Paper: PMC9780328
Gene lists read by software from the paper's tables and supplementary files (Rummagene). Names were converted to human gene symbols, whatever the organism studied; row order is not kept.

Column: 41392_2022_Article_1252.nxml--Interacting_protein
Caption: the STING structure model (Fig. 5) and summarize the function of these modifications (Table **2**)  STING post-translational modificationsTRIM13RNF26AMFRRNF5TRIM30αTRIM29TRIM56TRIM32MUL1RNF115LMO7TRIP12MYSM1USP13USP21USP20CYLDEIF3S5OTUD5USP35SrcEGFRTBK1ULK1PTPN1/2PPM1APPM1GTRIM38SENP2ZDHHC3/7/15N.D.−GPX4
Genes (23): TICAM1 DAPK3 SNX8 STEEP1 NLRC3 STIM1 BTK RPS6KB1 IFI16 TMEM120A RHBDF2 ERBB2 FAF2 TMEM203 TOLLIP STX17 ZDHHC1 ALG2 TMED2 UNC93B1 NLRX1 YIPF5 REC8

Column: 41392_2022_Article_1252.nxml--Enzyme
Genes (27): GPX4 AMFR TRIM13 USP35 LMO7 CYLD PPM1G MUL1 TRIM38 PPM1A TRIM56 TRIM32 OTUD5 RNF5 ULK1 EIF3F RNF115 SENP2 USP20 USP21 RNF26 USP13 TRIP12 TBK1 MYSM1 TRIM29 EGFR
